Paper: PMC9233729
Source: Rummagene, which extracts columns of genes from supplementary tables. Genes are given as human symbols even where the study used another organism, and not in the table's order.

Column: 13238_2021_884_MOESM3_ESM.xlsx-Sheet1-Supplementary_Table_S2
Caption: Supplementary file3 (XLSX 12 kb)
Genes (90): DDX19B, HOMER3, PORCN, OARD1, RWDD1, SNRPA, FES, MVK, MAX, NOLC1, TNFAIP8, PRKRIP1, NOSIP, STK16, PPM1G, DDX39A, NAIF1, SPIC, NME7, DCPS, TRAF4, SURF2, NEIL1, MAPK12, HIRIP3, ORC1, CCDC91, SYF2, PWP1, DUS3L, SNURF, PDAP1, C9orf78, PIP4K2A, HOXA3, HMGN3, BCL2L14, NDRG1, WWP1, CDK5, NPM1, HPF1, MECP2, RLBP1, CNPPD1, DIDO1, SH3GL2, PAGE4, MAP2K2, KLHDC4, NOL3, HMGB1, STAT5A, SYK, CHMP6, CIAPIN1, PDLIM3, BEND5, DTX2, SMAD4, ILKAP, CHCHD2, NOPCHAP1, PTBP1, BABAM1, LASP1, HNRNPR, YJU2, WBP11, PCID2, CCDC97, XAGE2, TSC22D4, NFIC, ANKH, ID1, NUCKS1, HMGN2, TGFBRAP1, PPM1B, MAPK13, WDR1, SRSF10, RBM22, NME1, PSPC1, DFFA, WWP2, FUNDC2, PAK4
